Paper: PMC10104878 (part 36 of 99)
Source: Rummagene, which extracts columns of genes from supplementary tables. Genes are given as human symbols even where the study used another organism, and not in the table's order.

Column: 41419_2023_5788_MOESM3_ESM.txt--Unnamed_151
Caption: on five independent GBM expression datasets for all the human TFs [33] (Supplementary Table **S2**)  Supplementary Table S2
Genes (766): GLS2 GTPBP4 HADH EDAR KLK2 CEMP1 KMT2E TOPORS SH2B3 S1PR4 OXT KLK13 NEK6 CXXC1 YEATS2 SH3D19 PGAP3 FLNC FAM135A SHOX MS4A6E SFTPC AGO1 RAB32 SEC24D LBX1 GP2 GPC4 SYTL4 MAST2 ABHD16B KAT5 PSMC6 ZNF513 ADGRA3 ALKBH2 EFEMP2 MPEG1 MAP4 ZBTB14 NMUR1 ROGDI UTS2R PGBDF NHLH1 NFIB SLC7A8 EIF4EBP1 ZNF251 TMPRSS4 ZNF473 CLIC5 SCUBE3 SWT1 GPR12 USP13 RAD51AP1 CD6 ZC3H18 PRPSAP2 DNM3 CASP14 DHX15 EMX1 TPSG1 RRAS SRPX2 TMCC1 RNFT2 PGBD1 ATRX FGF18 MUC5AC SMARCA4 CD2 LHX1 ITGB3BP RBL2 MED31 CILK1 CELA2B CHRNB3 NUP133 TAS2R1 RFX1 ENTR1 KCNS1 KANK1 CARF ERC1 AKAP1 WBP4 RPS17 GUF1 OSBPL11 LIG1 BEST1 TIMM29 KLF10 ZNF175 KLHL2 ATP5IF1 PATZ1 TNC SLC5A5 ERN2 PHYHIPL HNRNPK GPX7 PA2G4 UBC CCN5 KRT76 C2orf42 RNF149 LACC1 MAML1 SYT1 ZNF318 ANKRD26 TRO KDM5B ITPR2 SLC39A9 TIMM22 ZFP41 ADRA1D COL5A3 SBK1 ATG13 EP300 SUSD2 TPRKB CHN1 RTN4RL1 KAT2A FUBP1 LUC7L2 ZMYM3 DDX47 SPDEF PCDH17 FGF6 ACVR2A CCL21 EIF1B ADSS1 RNASET2 RUNDC3A H2BW2 MROH2A COG2 GOSR1 RSPH6A PITX1 SLC25A28 ADAT3 TCOF1 EXTL1 PIK3CB MED26 FCN2 ACTR2 PRKAA2 DRD2 FOXL2 SDC4 PPP3CA MKNK2 ZKSCAN8 CHRNA4 EPHA7 ADRB3 HDHD3 MUC15 CHGB ARID3A NRDC SPMAP2 C11orf86 SMAD9 INSL3 GRIA3 RYK C14orf180 MAGEH1 DNASE2 TNPO1 MFAP5 SLC22A8 ZBTB21 SPATA16 MBOAT7 E2F8 NCAPG ZNF419 MDFI LUC7L3 LONP1 YPEL1 MDK AGAP2 PAX7 FN1 KRT32 HIPK2 SMC3 VEZF1 ZNF660 LMNA FGF4 CUL9 PITX3 PLA2G3 PEBP4 SCGN TRAPPC13 MAP2K7 MYEF2 PIK3CD GRM4 CTC1 IRF9 BUD31 OTC ZNF524 TTI2 TADA2B GPRC5D DIO1 KCNH4 GMEB2 RPL18 TTN GAPT MSS51 PPP6R1 TOP2A ATP5F1D KRT85 MPST PTBP2 NCAPH2 FLNA TPST2 ZNF205 EDN3 ISM2 SUN5 TMEM248 DIRAS3 CD209 ACTL7A EFNB3 COL17A1 ARSD NT5C2 RFX7 GOLGA2 PCLAF RNF144A TARBP2 PRSS22 CSTPP1 PHACTR4 TERT GNS PLK4 ZNF329 CCNH TMEM79 RALB COPZ1 GUCY2D C11orf68 DDX28 HUNK RGS17 PANK1 ITGA2B CLDN17 ZNF253 ELP4 C8orf76 SOX4 ADGRF1 YEATS4 DBN1 KATNB1 SFTPB WNT11 SMN1 CA7 SLC24A3 ERCC5 COQ8A COX6C KNTC1 THUMPD1 PELI3 TGM2 PTPN14 KLK14 ALOXE3 NALCN CD320 KLK15 HPD SUN2 RB1CC1 GABARAP MLLT10 ZNF799 TNFRSF19 TONSL SLC48A1 RBM15B ZNF599 SLC19A3 SREBF2 IL31RA PLOD3 ALDOB CD44 EML5 SPRY1 HERC5 TMEM37 RBPJ SHARPIN SLC17A1 SOX21 CCDC27 TCEAL9 PPP1R12A E4F1 DMWD ZDHHC18 OIP5 ZKSCAN1 KHDC4 COL1A2 MOCS3 CBY1 JAM2 ATP8A1 RGS13 IL1RN SEC22A LRATD1 MUC3B C4BPA ZNF200 ECSIT DBNL KPNA4 CACNA1I PTPRM CSNK1E GNB2 GIMAP1 WIPI1 PIM2 LILRB3 TAF5 CDH11 OSTF1 KATNBL1 S100A11 ANXA5 UMPS TMED2 GPR27 NRTN COL15A1 SPX ANKRD12 HCFC1 FRY GGT5 NFATC2 F13B EED AFF2 LTBP2 EHD1 PRPF8 KTI12 ACVR1B OVOL1 SRPX FAS CHRM5 TLR3 HEATR3 BFAR SLC66A3 PRRX1 TBC1D14 XPO1 BICD2 RBM10 ASF1A INVS ASIC4 ARID2 ADAM17 IL34 IFNA21 BMAL1 RELA HDAC3 NTF3 GARNL3 GBF1 ZNRF4 APPBP2 RNF114 SLA2 PSME4 KRT31 SAPCD2 PDCD6 SLA PAPOLG TXNDC2 DMAC2 SECISBP2 CREB3L2 SPEN TCF3 SLC28A3 SARDH CAPN1 PSTPIP1 DLX4 CALM2 RRP8 GRIN2D HSPA13 NKRF CNOT10 SNX16 DOCK3 FSHB MSTN ZNF823 ZNF184 PRKCA IL15RA GPR83 PLXDC1 TMEM130 ZNF177 IL17RC PYY AMN1 TAF1L ZMYND8 SLC35F4 SOFU1 GRM8 GSTA4 MYO9A OLFM1 SLC35F5 CYP1A1 POLR3B PCDH15 NCKAP1L ZNF614 LENG8 FAM107A TTC3 USO1 EEF1AKMT3 PPP4C PLD2 TPR CNIH4 DYNC1H1 NCR3 BRWD1 WDR90 AKAP8L ZNF763 FRMD1 RNF17 CDKN3 ST6GALNAC3 JARID2 PTPN4 KRT19 ZNF596 FAM47B SLCO1B3 PCDHA10 HTR3A DPP8 EHMT1 DAB1 CASP6 PIK3C3 PDCD4 TP63 CIRBP TIGD3 C1orf116 SNRPD1 NRXN1 REXO1 NNMT PRKAR1A TNKS INTS13 UTP6 TAF6L BRD7 ZNF547 TNRC6B PRR5 KRAS NOP14 SDHA UPK1A GARIN4 AUNIP SPOPL DKKL1 LAPTM4B MOB3A ZNF573 LRRC43 GUCA1B ZNF112 STRN4 KRT7 SENP7 LDHA SPINK2 TRIM29 ZNF180 LFNG GRIP1 NELFA GNA11 CEP112 BCL11A TACR1 ZNF2 BCKDHA HPS5 OR10J1 MED28 TMEM67 ARHGAP22 DDX18 USP9X KLHDC7A PIK3R2 IZUMO4 PRKG1 IL13 C10orf67 HMGB4 CCL24 SDC3 MITD1 WDR26 ESYT1 GFRA2 SLC35A2 CTR9 ZNF443 TBC1D24 C20orf141 REEP4 MS4A12 ZNF263 GNAT3 C1QL1 MMP11 SMCHD1 AUH QSER1 DNASE1L3 AVP STYX NT5DC1 AGRP TSHZ1 CLBA1 SPMIP5 JAK2 PRX CDC45 LCE1D APBA2 BICRA MYOC ARHGAP33 TRIM39 PRRC2C CLDN9 HSPB9 ZDHHC22 SHH HIP1 NR2C2 CRHR2 CREBBP CLEC4A CDK5RAP3 RRAD EXOC6 ABHD17B CYP11A1 DIO3 NLGN2 TPM3 ACTL8 B3GALT1 NYX ORC6 RBM4 NEO1 HAUS5 PHF8 MADD MAPK11 ARL17A PRM2 MAPKAP1 RAB18 GPATCH2L CDC42SE1 STIM2 IDS PXDC1 IVD FARSA PPIE CRELD2 PCDHGC3 ZHX2 RNF24 MAD2L2 SAFB2 SERPINF2 KRABD4 YBX1 SOX13 ST6GAL1 NETO1 IL4 TUBB GPR15LG CARMIL1 RGS18 SELP AANAT SEC14L3 OSGIN1 MID2 KDM2B POFUT4 DHRS9 METTL4 EMSY TM9SF3 PHF6 F2 ZNF775 ULK2 NR0B1 CEP350 MMP15 CALCB MAGIX DSE DEDD2 BCAT1 PGAP1 C6orf136 MBNL2 PRKD3 ANO9 ARMC1 DNASE1 SNRNP200 FAM110D INPP5J CCAR1 SRMS C9orf50 ARAP2 WFIKKN1 BZW2 GCC1 SRSF1 COX10 TRIM63 SLC22A7 TRAM1 MACROD1 NPY5R SLC6A4 NENF NQO1 NKAPL NHSL1 RANGAP1 ODAD4 CABLES2 SLC26A1 YLPM1 SZT2 RNF112 LEPROTL1 CCND2 SAMHD1 BRD2 DRD4 CAMK4 APPL2 CDK4 KCNJ8 BACH2 CRTC1 FNBP1L SLC5A9 NSUN6 GATA5 ZNF629 HOXB8 GYPE GYG1 CYP3A7 TRIB2 GINS1 GTSF1L CAPRIN1 XKR8 CUBN CYP4A11 MANEAL E2F1 EIF3A INKA2 CPSF6 C22orf31 PLIN3 TXNDC11 TSPAN5 TTYH1 SAMD7 TGIF2 ZNF76 DCST1 CYSTM1 GDI2 PALB2 CCNP KRT5 TPM4 TNFRSF13C

Column: 41419_2023_5788_MOESM3_ESM.txt--Unnamed_152
Caption: on five independent GBM expression datasets for all the human TFs [33] (Supplementary Table **S2**)  Supplementary Table S2
Genes (767): MBTD1 TRABD DLEC1 DCTN2 EGFL6 ZNF488 PABPC3 LYPLA2 SHD SLC22A2 SAFB SPATA31H1 SPMIP3 RPS23 ZFP14 KLHL20 STAM2 IMPG2 MMP24 SYNM DKKL1 YJU2B DOK1 DEDD2 C9orf72 LRCH2 ZNF669 FAM170B PER1 ZNF571 USP4 VPS13D HMGB3 TAOK2 MRPS28 MECP2 ACVR2A ACTL7A SERF2 ASH1L FABP6 IER3IP1 ITGA2 ADGRA3 SLC2A10 ADNP2 NPAS3 BDKRB2 NRROS EIF3H FGFR1 INVS RAF1 ZMYND8 CD1B ZNF468 SFXN5 CSN3 PRKAR2A THSD7A TMEM161A USP29 UBALD1 CLUL1 CCL22 HMGN5 ZNF202 A1CF MCM10 ZNF232 NRIP1 MORN3 ALYREF HIPK1 CRYZL1 TFAP4 CD93 PCDH7 PDIA6 C2CD4C FGFR4 PPHLN1 TBX2 RPL10L PDSS1 HAUS6 PTGER1 SIRT1 FCN1 GNB3 SCN4A MRPL46 MPV17L PTPN21 ODAD3 POU2F1 ZNF404 FUBP3 RGS10 MCM7 CPZ TNFRSF13B GOLGA2 ZNF426 PPIH ELK4 WFDC9 CILK1 LRP3 NOTCH1 ORC5 TTC21A SENP8 HMGCS2 TINCR TBX4 SLC6A3 ZBTB48 IER5L CBX2 ANXA1 MMP27 SMC6 UPK1A PLK1 GRPR CACNA1A TUBG2 CNGB3 DSG3 NR6A1 H1-1 RTN3 HK2 PNPLA4 SLC7A7 SEH1L SREK1 ERLIN1 EGLN3 CPN2 LRRC75B ELP3 SCAMP2 SF3B1 TSSC4 TNPO3 SAMM50 LAD1 MS4A2 B3GALT5 SZRD1 SEC61G LHX5 CDHR5 ARMCX2 ADAM30 CCDC107 SCRT1 WFIKKN1 ZBTB11 MUSK STAP2 GRIK2 RER1 TMF1 CHORDC1 ZNF710 PCYT2 ABCC4 DPEP1 ZMYND19 UTRN AMN1 PHF2 ARL14EP TNPO1 EBAG9 CD5 ZNF20 THUMPD3 TSPAN5 ENTPD4 RBM12B LRBA YWHAZ PPP6R3 SEZ6L CBLN2 NEK2 FGF18 EIF3L CEP250 GYS1 ZNF652 MEF2B MGME1 SMC5 CLDN9 FXYD2 OLIG2 UBR4 GGNBP2 SLC5A5 MSH3 GATAD2B ISL1 TIMM8A CTTNBP2 KASH5 SPDYE1 SBNO2 PARD3B CBY2 NCSTN LAIR1 NR2C2 LETM2 FAM187B TMEM158 TAF2 SAYSD1 CYRIA KATNA1 GDAP1 TNFRSF1A HIVEP2 NAE1 ABHD8 GDF2 MRM2 GUCY2D ACADS DNAI2 MTX3 GZMM IWS1 FUT3 LEPROT SPAM1 UBAP2 CCR7 IL11 POLE2 PTPRU KCNJ12 RHOXF1 CDK2AP1 IVNS1ABP F11R ZNF610 TUFT1 GPATCH3 MCL1 MAP4 L3MBTL1 SPRYD4 CAMK2N1 RING1 TUBB4B GRINA WFDC5 NOS1 LYZL4 ASXL1 FRMPD1 KBTBD11 CDC42BPG KCNQ4 VAX2 BDP1 RRAGC ZNF148 RB1 HOXB1 ZNF44 GSC2 BEND6 CACNA1B ADAMTSL5 MRPL4 PLTP RBM15 GPR21 OR10A5 ZNF33B NTN4 SS18L1 LBR OR4D2 SLC45A2 OR2F2 ALDH3B1 SLC44A4 BPTF EIF1AX TCEAL1 EPO PAK5 FNDC7 INSL3 CYP2A6 CRYAA IKZF1 IGSF3 C1orf105 TEX14 ATAT1 COXFA4L3 RCAN3 IL17RE FUT1 METAP1 CHD7 CABP4 SLC75A1 TNFAIP3 CARMIL3 GARIN4 WDR90 ATP6V0E1 ALKBH1 TMC2 SERPINF1 SETD4 CYLC2 STOML3 G2E3 PRKAR1A MEGF11 CAMK1D MTURN MEOX2 ATP13A1 SLC10A4 ZNF680 ZBTB46 PGGT1B ZNF580 PCK2 DHX35 TSC2 CRIP2 GABPB1 FPR3 SLC24A5 SLC17A1 DPM1 ZNF275 ACAA1 SHLD1 TONSL MROH7 PPME1 EFNA5 CPEB3 S100Z SART3 FNBP4 SIX5 DND1 ID2 PLAGL2 TRPA1 PICK1 CLEC1B NDEL1 MAPK11 U2AF2 TEX35 ZNF227 PDZD8 HPX CPSF4 ZNF567 NSUN6 CHRNA2 AMMECR1L NSMAF ATF6B TCF4 TRIO JAK3 LDB3 KANSL2 CYP11A1 CHRM1 MROH2B MON1B VDR MMP15 UGGT1 LRIF1 NTSR1 H2AP SRSF3 ZBTB43 AMHR2 PRIM2 ZNF74 HSF2BP LRCH4 FIGNL1 STAT6 EMSY KCNIP2 CARD14 YIPF3 ETV6 PDE5A SLCO4C1 RBMX2 MAD2L1 GIPR NR1I2 GNAQ RPS2 SLC37A2 SREK1IP1 PILRB TOPBP1 GLB1 KNCN SPDEF PHLDA2 SLC1A5 UPK2 BICD1 LGALS2 STPG4 LIN28A WDR27 MCM4 DUSP26 FAM193A CALCR CHPF2 CENPF PPM1M RGS18 PRR7 MAST2 KLHDC10 SHC1 CPA4 ADPRM GNB1L NUB1 CA5B NAA25 CSTF2 DLX6 GTF2B TBL1X CLSTN1 VWA8 GDAP1L1 PDILT RNPC3 DRD5 BHLHE40 HDAC4 PTAFR ZNF787 RNF214 MAU2 NCR2 KHSRP G6PD CDCA7L AKAP11 GSG1 TRMT44 SERPINA4 NNMT GPBP1 UBE2NL CHST5 TRIM6 ADORA3 CCDC14 TRIM26 POGZ CHRNG ZNF584 ANKIB1 DLGAP2 MPL MRTO4 TMX2 METAP2 PAEP RANBP10 SPAG6 SUMF1 DPYSL3 PCBP3 HERC2 DRG2 ARHGAP32 DIP2C PTGR3 CAPNS1 ZNF772 TCL1A ANG PRPF8 SMG1 CD81 P2RY2 SPTBN1 DALRD3 TTC27 ITGA2B ZNF222 FOSL2 GDF9 MTFP1 SLC52A3 THRA VPS4B CLMB FNDC9 PCNX3 ZBTB10 RAB28 ZDHHC19 DIPK1C TRMT1 STARD10 UTP18 SGCD NLGN2 HOXA7 FKBP14 ALOX12 CLDND2 ALPP CELF3 CD320 LGALS1 PDP2 PGAP1 PFKL ETV1 IFITM5 KYAT1 NEU3 NECAP1 DYNC1LI2 GNL2 CDHR2 ZNF358 DCLRE1C RFXAP SUPT4H1 PITX3 NPFFR2 APOC3 TULP4 IFNGR2 FAM163A APOE GPATCH8 GPM6A TNPO2 FERMT3 NAIF1 ARHGDIG GPR17 MPDU1 CALCOCO1 MED26 HSPB6 DNHD1 SLC12A3 BUD23 P2RX6 RAPGEF2 NUMA1 AGTRAP ESR1 COL3A1 LYSMD3 MLXIP CASP8AP2 IRF4 CASC3 ZC3H12B AFF2 SELENOP COX16 CLGN GPER1 HHATL FAM110D ZNF813 KLF9 POLI ASPM PAFAH1B2 OVGP1 MCM5 KLK4 MRPS18B CCNB1 PCMTD1 RHOJ TRAPPC9 TMEM45A HOXD3 NCOA2 GCH1 SIX6 RBMS3 GTSF1L PTGFRN EVC C20orf141 DDX39A CCDC85B DEFB118 SH2D1A SPMAP2 RAX PAX8 GABRA1 ZNF34 IGF1R EDDM3A PKDREJ ST8SIA1 PLCD4 OR51M1 SMAD6 SEMA4A SOX12 PURG COL11A2 BBS10 CAMSAP2 FZD8 FFAR2 WDCP BPIFA2 SLC10A3 ONECUT2 FBN1 ABL2 TAS2R4 SOX11 TNRC6B LRRC1 MYNN USP27X MCM3 RPS24 ZNF639 DGUOK OR3A3 CAMKK2 KLHL17 ADCY9 PRPF19 MT1M CHST11 ERH NDUFV1 TRIM56 ZNF140 WDR3 REM1 KLK3 NIPBL SLC16A6 CDX1 APBB1 CNNM2 EN1 DIS3L SOX8 FNTB ADD3 SFTPC NKAIN1 CEP112 ALOX15B DHODH NPM3 TUG1 HLA-DMB MRNIP KNOP1 SH3GLB1 OPRL1 CCR9 GTF3C3 KLK2 SAMD1 TAC1 BTAF1 CTSD H2BW2 GSTCD FNDC3B NME5 RUNDC3A GPT2 PON1 AMBP MPPED1 SIK2 IRAK1 SUV39H2 ZEB1 PDCD5 SVIP MVK TMEM151A PDK1 CYP4F8 FBXL3 OVOL1 CCDC47 ELF3 SMARCA4 TUT7 BMP3 EID3 CTNNBIP1 KLF6 RPF1 ZNF775 UBR5 SELL XRN1 TNFSF8 ZNF397 ZNF419 ERBIN ZNF776 CXCR5 DUSP12 SF3B2 MYORG TCERG1 ETV7 PTTG1IP ABCB11 KSR1 SLC35A1 PRX IPO13 MED17 WASHC4 PSMF1 ZNF646 PRKAB1 ZNF529 TERF1 DSC2 PRLR TWF1 ZNF136 DSE NTRK1 AKT2

Column: 41419_2023_5788_MOESM3_ESM.txt--Unnamed_153
Caption: on five independent GBM expression datasets for all the human TFs [33] (Supplementary Table **S2**)  Supplementary Table S2
Genes (761): RAB3IL1 CAMP SOAT1 CDKL3 DYNC2LI1 SLC26A1 PRAG1 TTC9B SFRP1 TYMP PHACTR3 RBM10 QKI ZNF311 MLNR FAM76B RRP15 IQCK TCF12 CNTROB ZSCAN5A ABCC4 GRIK4 NOP53 GTSF1L SSRP1 HSD17B1 POU6F1 COL26A1 UTF1 INSL3 GLG1 EBPL CPAP HAGHL CHD3 AFF2 GABRG2 ABHD17B ZNF704 RHOQ ZNF627 PAN3 OGG1 EDEM3 TCF15 TBC1D22B SYNPO2 ZBTB18 CDA TMEM130 ZNF816 PAFAH2 NKX3-1 C22orf15 ADGRB1 ABCB5 CASKIN2 COL2A1 ZSCAN21 RAMP3 MAD2L2 CEACAM21 SF3A2 SCYL3 SLC28A2 HHLA2 ZNF518A MGAT4B EPHB3 KMT2E ZNF680 SRSF1 ANXA2 LRRC47 KNG1 C3orf70 TPMT OCIAD2 SLC44A4 GNAQ CCR1 OSBPL6 AMELY LGALS14 ZMIZ1 SMAD5 ADD1 TBXT SLC16A8 MDC1 PRICKLE3 PTK2B MAZ IGF1R LAMA2 C3orf18 ADPRHL1 ARPC5 LRRN1 ZBTB4 CBLL1 GPLD1 ABCB7 ORMDL3 ARID2 ABCG5 SLC22A13 VASH2 EHBP1L1 METTL25B CBLC BPTF PRKACG MGAT2 WDR47 MDM4 NTN3 MBD3 SRSF7 CACNG5 GSDMB RBM22 NRL ATXN10 OFD1 NPEPL1 TM4SF5 UTP23 ACTL7A SP4 ZNF468 GSTA1 DDX42 OGFR GAMT RNASE6 CFAP410 EPB42 ECT2 EPHA4 ALDOA TMC5 COL6A3 IPCEF1 TRAF4 SBF2 NKRF TMEM161A STK38 UBE2H PRKCI RIOK2 RPS11 IL36RN LRTM1 ATP8B3 PTGER1 CAPN2 CBX5 DPT ZNF142 MYCN BCAN TTC9 CAB39L CAMKV COTL1 GLO1 SLC2A4 NRTN PAEP PTH1R CIMAP1A FAN1 RCN3 FGF18 PTOV1 RAB3GAP1 PACC1 CLEC4M HMGB1 RNF31 ATF6B TMEM154 GPT C17orf58 CCDC85B ERN2 MAT2A DDA1 ETV2 ZNF638 MRTO4 TAF13 YJU2 VENTX MSTN NLGN4X PPIL6 PNPLA7 ITGB5 SMIM29 TWNK NAP1L4 EML4 ZXDB NR1I2 EIF4A2 ZNF267 HDAC4 ZDHHC22 PGD REM1 R3HCC1L MPP3 DBT GSTCD GNG7 ATP2B2 ECHDC2 CRHR2 KLRB1 RCBTB1 PAIP1 MDGA1 UBA2 SF3B2 CCDC33 KRAS NAE1 TOX SEMA4G UGDH SLC31A2 PURG FSCN3 OVOL1 ETV7 CTNNAL1 PUSL1 ATG4B GPM6B OXSR1 ARHGEF18 ZNF510 ELOB SRP72 TRIM56 CCR3 GRIN2D DUSP6 PLXNB2 GZMM ZNF397 ZNF30 GSTP1 NSMF ATG2A CAP1 JAKMIP2 LIME1 TPPP3 NCR2 CCDC70 RNF166 PAK5 SALL4 SON ZFP37 HCN3 WDR41 SLC6A5 SYCP1 HPS1 CXXC5 VWF FRG1 NDUFV1 ZNF25 IRF2BP1 WWOX PIEZO1 HLA-DMA FGF21 HTATSF1 ZNF43 ARHGAP30 ALDH5A1 SETDB1 PROP1 UBE2J1 APCDD1L FOXD3 ARHGAP42 DYRK3 SERF2 MYO10 AARS2 SATB1 BRD7 ZNF7 TMEM121B RIOK1 CACNA1H CYP2A7 SNAPC1 ASRGL1 PDE7A PPP4R3A LRRC41 TMEM198 ZNF671 PLEKHH3 MSANTD2 ZNF292 VMO1 PON3 C17orf100 GATA1 TMEM134 RALGPS1 GDF10 CIAO3 MAL MTMR1 TRIM29 POU2F1 IRF1 TSPAN32 FGFR3 RRAD SH3BP4 GSR EIF1AX FUT7 NUDC LPP SFI1 SUFU SEMA7A MYL11 AKT1 KCNC4 MOGAT3 YEATS4 DOP1A ACSM1 HEBP1 MEAK7 CDCA7 STX8 DENND1C ATMIN CCNL1 TOE1 CIMAP2 SLC39A13 KATNAL1 ENTREP1 SS18L1 ZNF688 RIPPLY2 CELF3 HSBP1 DCC BLVRB KLK2 CROCC PRPF40A NALCN KLHL20 SMC5 LRCH4 CPQ SLC25A39 TAAR2 CLC ZNF223 MLN CALML5 MSL2 WIPF2 GRIA3 KCNS1 AUH GPR26 RASL10B SIGLEC7 CARM1 ZNF564 PAPOLB ARPC1B C2CD3 S100A6 TMEM59 FNDC3B P4HA3 TOX3 SLC12A3 CHM CLEC1B FIRRM SMARCE1 GNL2 ADCK2 NNT TMEM176B UMOD SULT1E1 ABCF1 PDIA6 ASCL1 ZNF300 ESCO2 AP5M1 PTGES3 DUOX2 IRF2BPL HNRNPA2B1 PCDHB12 GZMH RNF17 MAN1A2 FASTK NOVA1 CDK5RAP3 TMEM270 NCR3 COX10 MAST2 MED13L PKP3 SHTN1 PHF12 ING1 MPG RAVER1 TBX6 DNALI1 USP12 U2AF2 CBFA2T2 ADAM8 SUV39H2 SOX21 SNTB2 BAG5 TGFB1I1 TMPRSS13 SHOX2 NSUN6 MEOX2 SLC39A9 SLC8A1 PVR ADGRG3 TCF4 OR4D2 TBCE CYP2S1 COPG2 LAD1 RNASE3 DHFR OR7A10 RFLNA IRF5 HAUS2 TPR FOXN1 ATP13A2 ALDOB BCKDK CYP4F8 YBX1 WRN FSCN2 ARFIP1 LMO4 SPAM1 TPM1 ERN1 SERPINB13 REL DPYSL4 ERGIC3 GALNT6 HAAO MFAP3L CHD5 PRPH2 SLC7A2 C10orf88 PUS1 ATAD2B NOBOX AVPR1B VMP1 SERPINB1 SHISA5 NME8 CDX4 ATAD2 KYAT3 SFTPC INTS9 CDC20 TRAM1 TJP3 CPB2 GARIN4 HDAC2 EI24 GGA3 LHX9 CLEC4C YIPF2 FERMT2 RHOJ B4GALNT2 ZNF395 C2 APBB3 TNFRSF1A SOCS2 NCOA3 NRBP2 LINGO1 SLC6A2 PLAC8L1 SPINK2 EHMT2 LELP1 IGFBP7 POLD3 FYCO1 ZNF112 PARD3B RBM47 CHD2 TSC22D1 ADRA2B CSH1 ING3 TBX2 MSMB PUS7 KDM5B FMNL1 SLC19A2 ADGRG1 CACNG2 HNRNPD HOXD3 TMEM250 HLA-DQB2 IGL FCER2 HSDL2 NUTM1 GHITM RAB40B PYCARD ZNF384 PLIN4 LARGE1 RBMX MAP3K5 PRIM1 CDC14B JPH2 PRSS33 ABCB11 PROX1 COX11 SESTD1 CCDC9 CD5 DKC1 ALG13 TCFL5 CHAD CUEDC1 S1PR5 KBTBD7 RPS6KA3 C2orf81 ZSCAN16 EARS2 NID2 MAP3K8 ALOXE3 PHYHIPL MRPS27 GPR135 RHNO1 EPHA3 STEAP3 NOX1 PCDH1 NAT8 NPNT GABRB2 CARHSP1 MLX TLL2 PARP12 DUSP2 SEBOX CNGA3 MSH3 PIK3R3 RXRB SOX4 DNAH3 KCTD10 TAF5 PPM1B NUDT3 RPL37A VIM UNC93A ZFP14 PIPOX SDR39U1 USH1G DCAF17 NECAB3 ARIH2 ITGA9 TTC21A GUCA2B PRDM4 ZNF581 AP2A1 SHPK POLG SYCN HPS4 PSD3 PALB2 TEP1 PGM1 NONO CIC GLE1 ZSCAN26 TMCO2 ULK4 CEBPB KLHL23 XBP1 SENP1 ODC1 SLC2A14 MORN4 LARP4 ZMYND11 ZFPM1 LPCAT4 IL16 ZNF555 ATP11C PCDHGA3 TRIP6 LMO1 YWHAB ROBO2 HOXB6 LILRA1 CCN4 PLEKHG1 P2RX2 SNTB1 HNMT SOX12 ATRX RNF114 ANGPT4 SERTAD1 RHOXF1 FBXO32 VCF2 INTS4 MKKS KRT2 DNAJC4 ZNF148 HAND1 PRKCSH GNL3L MIB2 RXYLT1 VWA8 SAMD10 AMIGO2 KLK5 VCPKMT LIF SLC30A8 MKI67 NLGN1 CLSTN1 ORM1 SPDEF AGR2 PDGFD PRKCE CIMIP4 IL12RB1 ADAM10 NIPA1 SLC2A1 ZNF765 LEAP2 MYH10 MED16 SPPL2C ZNF792 TNK2 ZBTB20 APOBEC2 RPL22 DNAJB5 ANKRD27 MUC5AC ZBTB46 MLST8 PATZ1 OGA HOXC12 RIPK3 TSPAN5 DUSP21 DUSP9 HGSNAT PLEK2 GPIHBP1 ZBTB40 GYPB CTDSPL2 NSMCE2 SOCS1 MEGF8 ERMARD MC1R YAF2 RNF112 PERP TMEM248 IKBIP MAGED2 ZNF114 GABRQ RECQL5 VWDE ZNF85 METTL4 MAPKAPK3 NHEJ1

Column: 41419_2023_5788_MOESM3_ESM.txt--Unnamed_154
Caption: on five independent GBM expression datasets for all the human TFs [33] (Supplementary Table **S2**)  Supplementary Table S2
Genes (760): DNAI3 CCIN ZNF160 ATP6V1B1 SMPD3 DSC3 MUC6 ZNF783 VIPR2 MVD OTUD4 IGFBP2 KLF14 KLRC3 DDB1 CHRNA5 MOCS3 NAB2 CALCOCO1 GTF3C1 NYX CEP57 LRP12 ADGRB3 H1-5 SGIP1 CHRNA4 CLCN1 CAPN10 CHAF1A DYNLT2 SOX8 TIMM29 ZNF14 SRC SLC35F3 INCENP ZMYND10 GPR84 ZNF345 NR3C1 AP3M1 SALL1 TRIM32 RAPSN NOC2L PHF1 TSHR SDK2 PGP ATF2 PRSS22 CCDC91 EIF2B5 PLGRKT PPP1R17 ZNF232 LRP6 NFAM1 GZMM HOXD11 PPP1R15A TAF9B JMJD6 C11orf42 BCL2A1 MED23 DDIAS UBALD2 DICER1 TCEAL8 RASAL3 TNFRSF1B FPR1 SIGLEC1 ZNF569 SAMD4B PRR3 RPS20 SOWAHC ESR1 KBTBD2 CRYGN FOXB1 PRM2 ZFYVE28 SPRR4 ITGB3BP MED13L CXCL12 UGCG GBGT1 NKX3-1 ADRB3 PM20D2 PBX1 CRTAC1 SNX18 RASL11B ST8SIA4 ASCL2 KCNH4 B3GNT3 STRN CASKIN1 ZFYVE27 SLC5A10 CENPT H1-7 LPXN DIPK1C ZNF324 BTN1A1 ZNF266 CCL18 SP100 ZFP37 SLC46A2 GLP2R GRHL1 TNFRSF12A NTF3 PER2 GPRASP2 GM2A CRACR2B KLF3 HOPX VBP1 TVP23B DET1 ALG13 FBXO11 RGL4 MYO5B PUM2 PLAT CHKA RAB11FIP1 ISG20 ACTL6A ALDOB GATM ITGA2B CRYAA NACA PHF21B POLL EDC3 MTTP DNASE1L2 NR3C2 AURKA ABR VAV1 ZNF652 GUCY2C OR7C2 LHX1 DPYSL4 CNPY2 TBL2 KATNBL1 SLC16A5 CPAP SMOX CDK5R1 PRR30 PLAC8L1 HS2ST1 KIF2C RAC3 SSH1 TOX3 FRY NUB1 ANXA1 PRKG2 CNP DHTKD1 CENPI GJA3 SOX2 SH3TC1 HDGFL3 SKA2 PINK1 PLLP UPF3B CEBPD SDHD NECTIN1 NOS1 HARS1 OSGEPL1 EML4 DCSTAMP RAB32 PRDM2 ZSCAN21 RBBP4 MOB3A MEX3C NAA40 TGFB3 KRT81 COL26A1 EPS8L3 RIPK4 CLCA1 IL17F ZNF581 PER1 INO80B C1orf122 PLK5 WIPF1 NCOA3 NDST3 BMP1 CCDC27 CD93 SLC25A22 RFTN2 MED7 DUT KCTD17 RFC3 MANBA UBR1 UPK1A EHMT2 PMPCB FAXDC2 ATP6V0A2 WDR72 LRTM1 KLK15 RARS2 KHDRBS2 ZNF426 ZNF669 ITPK1 PHF8 VIT GORASP2 TRIM31 ACTR3 KISS1 POLR1B MORC3 TNP1 UFL1 PRR12 USP40 XPNPEP3 IQSEC3 POLR2D ADPRH FOXE3 DENND4C TBC1D19 ST3GAL2 ZNF219 CAPG OSBPL7 BRS3 SASH3 PCGF6 UAP1L1 RPAIN EIF4ENIF1 CDH16 ITGA7 BFAR RBSN CYP2A6 SBF1 BLTP1 C10orf67 ATF6B ANK2 C1orf50 PLPP4 SLC6A6 NCOR2 POFUT2 L3MBTL1 SLC26A8 PIN4 POU2F1 SPTBN1 SCAMP4 P2RX1 TMEM39A LRP2BP PHB1 COPB1 ROMO1 PLEKHA5 ZNF235 DUSP21 FOLR1 BTNL2 HMX1 CCL22 NPAS1 SUPT16H ZFR VAV3 SRSF8 CLTC CACNA1I SLC39A6 GNRH2 A1CF BIN3 BAP1 CBX4 RIPPLY2 TDRD6 LRRC41 ZNF329 AIRIM GPC5 HSPA9 ZBTB49 SUSD1 OPRK1 HLA-DQB2 RIN1 DYNC2I1 MRPL10 CRLF3 PSAT1 USP24 VPS26C CAP1 LOXL1 TRIM33 ZNF74 RSAD1 ITPRIPL2 OTUD3 CACNG8 ZNF200 TAB1 PAX8 PCGF2 ZMYND11 ITPR2 SOS2 FSHR YWHAG PTBP1 SAMD4A PLK4 CA5B R3HDM1 ELMO1 OGDH PDE10A MAP4K1 LUC7L2 HAND1 LAS1L PTPN6 NAP1L5 DNAI2 KLK8 MMP11 SHPRH IFT74 LRCH1 CREB3L4 PPP1R16B ETHE1 SPDEF XRCC5 PMEL CCDC126 PYY SLC4A1AP TLR6 ANKRD60 NFAT5 ZNF584 CRHR2 NTNG2 SPPL2C ZHX2 TPSG1 ZNF438 LIMS2 ASGR2 CFB PPP1R12B FAM222A PDK2 ZBTB7A PRPF38A IGFALS TRIM45 CRYBA1 CHERP NT5C2 MPPED1 ZNF623 HSPA12A LMBR1L FASLG MOV10L1 EPHA4 FCN2 CRB2 TTC31 FCN3 PDE4C GON4L UBXN1 TAAR8 C1GALT1C1 CYP2C9 HRH2 BHMT CEPT1 TSPO2 WLS TTLL4 TSPAN14 KIF25 EPB41L5 TLX2 RNF40 C17orf75 CHRNE CLDN19 CCDC93 ZNF354A CEACAM3 ARHGDIA MUC7 IGSF9 ZNF174 AMHR2 NMNAT2 ARFGAP3 TIA1 ANXA2 P2RY2 EMSY HEXB SNRNP27 RNF149 RAB5IF PNCK CSNK1E BNIP2 ERCC1 IFIT1 MPHOSPH10 ALPK1 SRRM2 ZBTB34 HEATR6 KLC1 FGF22 SPEN LHX3 ZNF566 AGTR1 KRTAP4-4 ZFX FAN1 PDP2 WDR54 DCLRE1A TNS4 TNFRSF10C PLK3 UTF1 RAB4B VPS28 ZSCAN5A TEX11 SLC38A2 GRK2 MYL1 ZSWIM3 LRGUK ZNF112 ANGEL2 AMIGO2 SMARCA4 GKN2 SECISBP2 PRL GPR20 XPNPEP2 CD300LB TSC2 HNRNPD FOXK1 CD109 ZNF133 H2AP PAQR4 RAF1 TIMELESS ARMC2 AJUBA MEX3B PRSS27 THOC2 TPD52L2 ODF4 CCR4 COL10A1 IRF2 EDN1 TMEM260 FZD9 N4BP2L2 LTB4R2 C8orf34 SLC7A4 ZNF711 HABP4 PTTG1 MEPCE TPR GFER UBL4A CFAP70 STARD10 ASXL1 ARAP1 PHF2 ASB13 ZNF256 MRPS18C MCL1 ERN1 CLASP2 OGFR BTAF1 PCSK5 TAS2R16 DRD2 MADD FBP1 PSMD13 PPP4R3A LRFN1 VIRMA NDUFA3 HNRNPA2B1 FGR TIGD1 LAIR1 RUBCN QTMAN DAPK3 PAX7 CPLX1 SCRN1 SULT2A1 OPRD1 CARD14 MYCL DCP1B SRGAP1 GTF2A2 ZNF18 ENTR1 RUSF1 MAD2L2 SLC1A3 ZNF484 C19orf25 ZBTB41 ZBTB11 WNT8B TMEM60 SBK1 POLR2I TNFAIP8 ATP4A PITX1 STKLD1 F10 OSBP SPCS3 C5orf34 CLK3 SSMEM1 CSTF2T FASN MAP2 CENPA NIPBL U2AF1L4 LMNB2 DDC ERGIC3 CSMD3 HNRNPH1 GABRB3 STK32A NCR1 HPSE2 SCARA5 ST3GAL3 SRGAP3 FANCC ZNF512 MYEF2 SLC27A2 ABL1 ZNF236 MRNIP PTGES ACP5 NKAIN1 SLC45A2 ZNF559 PTGDS NADK2 LAMTOR5 HSF2BP NOTCH3 CHD5 NAALADL1 MED12 MID1 BORCS6 SPINK4 DIP2C SLC30A1 ZDHHC18 PSORS1C1 C22orf15 MARK1 TIPARP SUMO1 BGLAP ACTL7B COPG2 RAB11FIP4 ADAT3 EGFL6 GABRA1 FAM135A TTC9C SPAM1 ATF1 PCDHA5 PLXNB1 TBL1X ZNF248 ADIRF IRGC RHAG B3GALNT1 S100A12 IVD RND1 ANKRD11 RNF138 HSP90AB1 SLC7A3 HGD ADPRHL1 VMA21 CYTIP NPC2 IL36A TCF12 TNFRSF13C SHROOM3 FOXJ1 PGS1 RHBDL1 TKT PRRG3 PPP4R4 NR2E3 MRPL42 XRN2 H2BC14 SERPINA9 RNF144B ZKSCAN3 ADAM12 HNRNPK GGA1 DDX31 SCAF11 LRRC73 ZNF662 GRM4 HEYL MT3 CNGA3 ZC3H14 MYO9B CMTM7 MED26 FBXO5 ECM1 PEPD IL1RAPL2 CIDEA OBP2B TMEM177 CLIC5 EVX1 SLC6A14 IDI1 DPF3 LBX1 ZNRF3 IL10RA SURF2 RCOR3 SLC12A4 ME1 ZKSCAN7 MEX3A UHMK1 EPN3 TTF1 ZC4H2 PELP1 GANAB NT5DC2 NKD1 YRDC DIS3 EIF4A2 CTPS1 HECW1 VIM GPR137 SYNCRIP RUFY3 JAK3 EFHC1 MEF2B SPAG4 TDRD7 TRIM24 FLOT2 HMGXB4 SLC5A1 LILRB5 FAIM2 ATP6V1G2 MBTD1 FOXI1

Column: 41419_2023_5788_MOESM3_ESM.txt--Unnamed_155
Caption: on five independent GBM expression datasets for all the human TFs [33] (Supplementary Table **S2**)  Supplementary Table S2
Genes (758): FUT6 ZNF395 ZNF365 KCNH1 PPM1D PLCE1 CYTH4 WWP2 NVL LTK PUS7L VSIR CAPN14 CYP2E1 PIK3R2 IGFBP5 MNAT1 CNOT3 PPM1B KCNA4 HCN4 CHRNA4 CLDN3 AFF2 C11orf71 SLC46A3 HERC2 AMELY COQ5 TSSK2 PAX5 IDH1 AGPAT2 PRR27 HSPA9 F11 UBR5 BEST4 LHX5 LHFPL2 MTM1 CCDC124 CCDC174 SLITRK1 ING5 PDE4C NXPH3 CLU ISG20L2 BAZ2A KIF1B NELFB ERCC6 MATN4 CALD1 ETV2 ENY2 SAYSD1 PRKG2 KIRREL1 CYLC2 TRIM33 RLBP1 MUC3A TBC1D24 NKAP ZNF253 SLC22A11 SOX2 SPIB L1CAM ACSS3 ANKFY1 SLC9A3 MOB3B PIP5K1C ARMC1 MST1R PJA1 MOSPD1 F2 CHST9 SMAD6 DPP7 POLR1F TNK1 NFIB NT5C2 ANGPT4 ANAPC2 TF BAG2 TBC1D2B LAMB2 MYT1 PAICS ZNF665 DOC2B GFI1 ARL6IP5 ALOX5AP HAT1 NOVA1 CENPF LCN2 RBM39 DTX1 SNTB2 NIPSNAP3B MYO3A SELENOT CDC37 NFYB DAPK1 ZNF189 IFRD2 HNRNPU FNBP4 WFDC9 NMT2 MYH1 SH3PXD2B SLC34A3 TMEM62 THOC1 LMBR1L SMU1 SMAD4 TRUB2 CALCB LDAH TOM1L1 ATXN3L LDLRAP1 SPIRE2 JRKL U2AF1 JADE3 MTARC2 HOXB8 DHTKD1 NEU3 IRX5 PITX3 ELOB ZNF671 EFCAB14 ELSPBP1 MSR1 TM4SF1 RHAG SPATA3 RGS11 SELENOS GPR52 RCN3 EID2B GRIK5 KCNA1 FNDC3B OSCP1 ZNF638 CEP43 GNAT1 GNS ZNF644 PLEK2 ANXA2 DOCK6 ZNF519 HYI PFKFB2 ZNF85 STEAP2 DENND4C KRT20 PTCRA PRM1 KMT5B DVL2 PRR3 PIK3CD TOPBP1 ERFE MYCT1 ATAT1 NFKBIL1 LRRC41 MUC1 BDP1 TRIM3 TOB2 TSKS RAB3IL1 ADAM18 SNX4 NDRG4 LSM3 SF3B2 GP9 GPR37L1 NRL DND1 EGFL6 ZNF281 SNAPC4 CS NUP88 FCN2 UBA2 CFI ZNF225 PRKX CHRNA2 HNRNPM RAB8B PKP3 CCDC185 TUBGCP2 CAPN9 ZNF207 CR1L FGFR4 CALCA STAT4 DISP3 PHLDA3 CHSY1 GPR161 ADAMTSL5 ARID2 ZNF107 GRIN3A TDRKH MAD2L1 SP4 LYPD4 PCBP2 KDM5C NRROS POU2F1 RANBP3 SAMD9L METTL25 NPC2 RHBG BLMH ZNF623 CCL1 MYNN PUM2 POLD4 SPATA31G1 UBXN7 PGM1 PTH ANO8 AMBN OVGP1 TASL RPL3L RPS4X RNF187 C10orf95 C5orf34 KDM7A SERPINA12 PSKH1 CTSG TRIM39 SPTBN2 MIMS1 DAZAP1 ABCD1 GPR25 DHX57 PHF20 H2BC3 TBK1 ESR2 SLC12A7 KCNJ15 MPHOSPH10 SLC16A7 MYH6 VN1R1 SCAI ARL6IP6 SRPX MACF1 PIEZO1 MED26 CPZ CACTIN ABCF2 MCTS1 EAF1 PAX7 SCRT1 REXO2 CD40 RASGRP2 SPATA32 TIAL1 N4BP2L1 CRX SERPINC1 CTTNBP2 PPM1G KCNB1 HES2 VSIG4 KDELR3 ZNF875 TPO AGTR2 ZNF594 TNIP1 TCF7L2 SEMA6A CNBP IFI16 EIF3F ATF6B TAC3 BACH1 PPP1R14C UCN3 SPINT1 SPTA1 CRYBB2 ZNF439 SLC22A14 ERCC1 LAMTOR5 DUS3L RYBP GPRIN2 UGT2B4 FRMD8 LRCH1 CFAP70 COXFA4L2 KLK5 HAUS8 PKD1 ABHD6 ZNF20 DSCAML1 SLC25A39 KLF14 MTRFR SUCLG1 TBX5 FGF6 SLC12A4 SLC5A9 TTC7B PHF2 ZC4H2 GUCA2B SEMA7A TUT4 NUP214 TMEM263 RELB ADM2 ZNF497 ALG13 EED SMNDC1 PSMG3 DNPH1 AKIRIN1 IL10RA HSCB SPAG5 CEPT1 COX6B2 CUL4A TMX1 TAS1R3 SOX6 MIER3 DNLZ SLC26A8 ZNF148 CSF1 GLYCTK TERF2IP SFPQ IER5 ABL2 ZBTB33 ZBTB1 CDK6 MRPL16 USP34 MPRIP HGFAC FZD6 TFG GUCY2F CIDEA BCL11A TADA3 BTBD10 ODF1 CRCP ATP2A2 DMRTA2 FOXO3 ARNT2 GPHN ZNF606 ACIN1 PHF12 BLID ZNF485 PTAFR LCP1 EFNB2 WDFY3 MAP4K4 PSTPIP1 POLR2F CDC42 ADAD2 RGSL1 OTUB1 ATRX E2F1 CENPA EMP2 MOBP GATAD2A GLRA2 ISL1 DEAF1 CAPN3 HMGN1 HTR3A FIP1L1 DEFA4 LARGE2 RAB31 SLC38A6 KCNC4 NLGN3 HCRTR1 CSK RBBP6 ZNF571 CRYGC ITGA2B SLC22A23 VAC14 SHC1 VPS72 INIP SPINK5 PFKFB1 C8B FGF21 MAPT PAFAH1B3 CASC3 IL13RA2 INCENP CAMKV C1orf162 NOP53 FARSB PCDH10 SPC24 SMAD9 XPNPEP2 TARS3 EVA1C LIPH CPB2 CCNO ALPP ACTL7A ZNF428 MISP EHMT2 SATB1 CLDN17 ODF2 SPIDR NUDC MTF2 GPR20 SPMAP2 VPS54 EHF FBXO2 ITGA4 TRPV4 HTT ZNF711 TRIT1 COL18A1 DDR1 PSG11 DYRK1A AGPAT5 TNFAIP8 ENOPH1 CYFIP2 KEAP1 TNIK LFNG CARD16 AMPD1 NAT14 TMEM61 C6orf136 AHCTF1 IGBP1 PADI3 PLA2G10 SOX4 ZNF300 KLK8 ZNF384 AHSG DOCK7 SF1 CD5 SLC27A2 TTC21B EPS8L3 PRKDC TCP11 CCL23 OR3A3 LTB4R MUC20 KCNH4 PTGER3 SETX ZNF74 WDR3 RAD51D MVK DOHH MAP2 RPS6KA3 NICN1 TIAM1 KCNAB2 SERPINB10 KLF12 ZNF451 CDKN2A SRGAP2 TMEM37 HADHA SMARCB1 MYOG HDAC1 TGM6 ZNF57 ZNF609 NOCT RGL2 SRC ORMDL2 ILF3 YIPF6 CRYBA1 SEZ6L MMRN2 XPO4 TRHR AASS CDK2AP2 PHETA1 SLC34A2 NAPA COBLL1 HOXC8 CD86 GLRA1 ZNF232 MAGEE1 BAIAP2L2 ABAT LY6G6C SCARF1 KSR1 GSK3B MYO9B MYO1F SIAH1 DEDD2 CBX1 EMP1 ELAVL2 IAH1 HSH2D CLCA2 BET1L BAHCC1 KRT83 PCDHGA3 CYP4F8 SSNA1 PRX ADAMTS15 SOX1 SRSF12 FXYD4 TCIRG1 EGLN1 ADNP2 PAFAH1B1 BTNL3 GTSF1L TBXT MAST3 SEC11A MEOX2 NPC1L1 EGFR SLC4A2 RNF123 GSTA4 ZSCAN32 DCAKD SSR4 TCERG1 SPIN1 DNAJB8 PAK4 UBE2H FBXO43 HK2 ANXA5 MIS12 ARHGAP27 CMA1 RBP2 WNT5A SLC6A13 NUDT14 ZNF280C BRI3 LITAF CEACAM21 GPR26 MIA2 PATZ1 ZNF454 SLC60A1 TLE3 PCMTD2 UGDH JARID2 KLK3 SLITRK2 RORC EIF5B CFAP263 ZNF700 GNB1 TTC17 TFPI2 HADH TM7SF2 KCTD6 LSR ZNF449 SPMIP4 CYP4A11 ZNF347 MRPS17 SWT1 TRIM21 FHIP1B NCOR2 ATP6V1A RGS2 BLNK SERPINA1 PLEKHM2 ORM1 HSF1 ANKRD13B RPAIN AP2A1 AOAH KLK2 LACTB2 NFXL1 ANKS6 SLX4IP SRGN CSDE1 PLCG1 KLHL8 IQCF3 CROT ENC1 SRSF4 MTFR2 HNF4A ZNF678 OBSL1 CCDC90B APOA5 LKAAEAR1 B4GALNT3 ACAP1 GFRA2 ATF2 GCDH TMPRSS6 RNF39 LUM AP3M1 PKIA TM4SF5 FERD3L TMPRSS2 POLR2E RPRD2 FDFT1 ARID4B PCDHA3 NIP7 MBTD1 MAFK GLS2 TLK2 OR10H3 CCNP SNPH KIAA0513 ST8SIA3 LTB TOGARAM1 ESR1 CRY2 IFRD1 MST1 HIC1 VPS37D RPF2 EFEMP2 SLC22A16 CAST FBXO42 BLZF1 NOC2L CEP135
